Paper: PMC6715537
Gene lists read by software from the paper's tables and supplementary files (Rummagene). Names were converted to human gene symbols, whatever the organism studied; row order is not kept.

Column: NIHMS1526663-supplement-2.docx-0-Gene_B
Caption: factors, including LIF, IL1B, OSM, CSF3, CCL2, TNF, VCAM1, CSF1 and PTHLH RNA levels (**Supplementary Table 1**)
Genes (10): CCL2, CSF1, CSF3, IL1B, IL6, LIF, OSM, PTHLH, TNF, VCAM1
